Paper: PMC4716675
Source: Rummagene, which extracts columns of genes from supplementary tables. Genes are given as human symbols even where the study used another organism, and not in the table's order.

Column: v1.xml-Table_2-Gene
Genes (6): CYP2D6 KLF4 SLC13A5 SLFN11 SULT2A1 UGT1A1
